Paper: PMC11034571 (part 2 of 2)
Source: Rummagene, which extracts columns of genes from supplementary tables. Genes are given as human symbols even where the study used another organism, and not in the table's order.

Column: kyad007_suppl_Supplementary_Table_S4.xlsx-Mouse_ILC2s-Supplemental_Table_4_ILC2_signatures_used_for_Gene_Module_Score_analysis
Genes (801): NME4, TMEM115, MKNK2, NTNG2, RNF125, ERH, ABHD17C, POP7, RTCB, APEH, MCM2, PTPRCAP, PEX6, HIP1R, OSGIN1, PSMC4, FOXM1, POLD2, ROBO1, MAP4K1, FAAP100, KIF14, ASF1B, NHERF2, MPDU1, LONP1, MYDGF, DPY30, ACOT8, HINFP, PLK1, ARHGAP33, SLC2A3, CBR1, RFC3, SLC25A1, PAM16, SF3A2, CITED4, TDRKH, NOMO3, RMND1, SYDE1, CENPP, RACGAP1, NME3, AURKA, TBC1D10A, ZGPAT, RPA3, ATP5F1D, MFGE8, PHF11, DNAJC4, CCNDBP1, ZFPM1, DNAJB5, STX4, MYBL2, CDCA8, SUPT5H, POLR2C, PIGH, GINS1, PDP2, AP4S1, KMT2B, BMF, DCAKD, MRAS, HYLS1, CALM3, PASK, CENPB, RUVBL1, SPDL1, PPP4C, MED24, ZNHIT1, THTPA, TST, MIEN1, BCL9L, ARID3A, CCDC9, ECHS1, NOXA1, TAF11, RNASET2, BCORL1, RHOF, UQCR11, CHCHD4, GINS2, NIT1, UHRF1, THEM6, MLLT1, SLC10A7, TIGIT, GGA1, AXIN2, OSBPL5, LLGL2, AZIN1, NATD1, IL10, ZBTB7A, CCNE1, REEP4, THAP3, GRB7, NUDT3, ARPC4, BANF1, CCDC91, STK11IP, HAAO, TCHP, MPND, APLP1, PALM, RAD51AP1, PCIF1, SREBF2, WDR24, EHD1, ABCC4, GLP1R, POLR2F, ZNF496, C12orf43, GGT1, CHRAC1, RIPK3, RPAP1, ZC3H18, DUSP5, ZNF414, SEC14L1, CLCN6, ROGDI, USE1, RAD51, NCLN, TOP3A, NUP37, HLA-DOA, PDE3A, TACO1, MPPE1, CCL21, PPM1L, DHX38, NUDT21, NUP62, COMMD1, C19orf47, CTBP1, DNAJB12, ETFB, ACTR1A, ATAD5, TCF3, PEAR1, PPIC, CBX6, COQ9, LSM7, UBE2S, GLYR1, MIF, ITM2C, GPLD1, REC114, EML2, EMG1, C8orf33, CLTB, GDPD5, GPRC5A, SYMPK, SMIM24, CORO7-PAM16, RNF181, ZNF653, AP1G2, MBTPS1, RBKS, SLC50A1, ATP6V1F, MTCH1, HMGN2, ACBD4, RNPEP, MRPS14, TCF19, DLG4, VPS51, PCDHGC3, PSMG1, PSME2, ARG2, ASNS, FEN1, CTLA4, GZMA, SSU72, PAFAH1B3, CYC1, RAPGEF1, RRAD, CDC34, CBR4, PRKCSH, BSDC1, HDAC4, ZDHHC23, NDUFS3, MCM4, CCR9, MDH2, MCM7, ELOF1, RECQL4, ZFYVE1, TOX2, GPANK1, DNAJC8, NT5DC2, FOXK1, TMEM138, MVD, PPIB, SCARB1, SEC61A1, PLA2G6, RPA1, GPR55, NDE1, ZBTB22, DCAF4, DDX56, EXOSC5, SOX13, SSR4, EEF1G, KEAP1, LIPE, BSG, PDK3, CIT, ITGB1BP1, FAM156A, SPRYD3, CDC42EP1, MLF2, INSL6, CCNB2, CDKN2C, CENPM, SCAMP3, DHRS1, SMIM20, DYNLT1, ZFPL1, HDAC3, PSMD13, MAPDA, STARD3NL, TBX3, PYCR3, ARL6IP4, EFHD2, NKIRAS2, PXN, ATP6V0C, C11orf68, PMVK, KLRG1, NOC4L, TMEM9, FAM20A, COIL, IL17A, SLC37A1, ELMO2, MTHFD2, PTMS, PPM1G, FZR1, P2RX4, CENPH, STARD3, CARHSP1, IFITM2, CMSS1, GTPBP6, ROM1, LAGE3, FAAP24, GSTM1, SLC35H1, NQO1, AMDHD2, MYO1G, CSRP1, PYGM, TRIAP1, DHRS4, NFATC1, DDIT4, AVIL, NCAPD2, TNFRSF1A, CD2BP2, ANAPC15, GIT1, DHRS7B, TBC1D22B, RLN3, FOXRED2, DEPDC1B, PSMB2, UBALD2, MCM10, SLC25A39, ERI3, NIT2, NDUFB3, SLC35B2, PREB, DHX16, SPC25, S1PR4, CISD3, ZMAT5, TFPT, ADAP1, SIRT3, BAIAP3, CDKN3, TRIP13, NEK2, TM9SF1, PHF19, HSBP1L1, TOE1, PSMB8, BLVRB, MTHFD1L, MYL6B, ACTR1B, RFC4, STIM1, USP28, PRELID2, TSFM, NAA10, KNSTRN, QPCTL, RRAS, BRMS1, TRAPPC4, PPP1CA, GALNT18, ITPRIP, SLC16A6, PYGB, APRT, PMF1, MAP3K11, ARL2, LYPLA2, S100A16, FKBP5, DERA, ECSCR, SNAPC2, SNRPB, RAB4B, GIMAP7, PIM2, E2F7, RFC5, LSM4, TAF1C, GPX7, NUP107, INCENP, SARS2, IFRD2, SLC16A1, PATZ1, PSMD4, TMEM223, KANK3, TMEM14C, TPPP3, PARK7, EMC10, BCCIP, TRAFD1, NDUFV1, SARS1, TNFRSF8, NDUFS6, KIF21B, POLDIP2, MEN1, RILPL2, RABL6, VASP, PIGO, RASSF1, PHGDH, OGFR, NCAPG2, SGCE, SH2D4B, BCL7C, TMEM222, SNRPD2, PLEKHG5, MVP, ORM1, CASP7, NAA40, ATG4A, CAPN15, DPP3, DPM3, TJAP1, PSMB3, WDHD1, SNRNP25, DYRK3, SNRPA, POC1A, CDCA3, KCNAB2, ADPRH, ROMO1, ELAC2, LRRC47, FAAP20, TLDC2, FBXW5, SSBP3, HMGA1, KCTD17, TMCO6, RPA2, CAPN1, ZMYND19, CHMP2A, RRAS2, TTF2, PDGFRB, DHRS11, SPOCK2, SURF1, BCL3, ICAM2, TMEM204, USP5, POLR2H, MRPL14, CD7, LPAR5, S100A10, AGA, AP2A1, YPEL3, NANS, DAPK3, PRICKLE1, SLC25A2, TONSL, RGP1, VGLL4, RALY, AURKB, WDFY2, BCAM, FASTK, GNB4, CLSPN, STIL, RASGRP2, PPFIBP2, STK40, NDUFS2, UQCRQ, CAD, C1orf54, TMEM39B, APLNR, GATA2, MUC20, IFITM5, RAD51C, PSME3IP1, PGRMC2, MRPL12, ERGIC3, PIGY, NUDC, ZBTB7B, SIRT6, HIF1AN, FAM89B, POLE2, PA2G4, ARHGAP23, EGLN3, TSR3, DNAJC6, BET1, CDC20, TSSC4, HIGD2B, VWF, AXIN1, TLE3, KIF20A, KIF15, UBE2C, PAGR1, EGLN2, TMEM259, ATAD3A, WDR86, TPRN, TMEM134, ADAM15, ABHD11, DYRK1B, BAG6, ESPL1, NCAPH, CCNA2, PRDM1, WDR62, SAMD10, CMPK2, STMN1, CMTM7, TRADD, SMARCD2, FLNB, HSD17B10, CNOT3, SACK1D, CDK16, SIGIRR, UBC, DEAF1, POLR2E, GALNT2, DDI2, CHAF1A, ANXA2, TNFSF12, OMG, BCL10, DNAJC30, AHSA1, BRK1, RHOG, PIGT, YARS1, C19orf53, KCTD11, PRPF6, PELO, IP6K1, CD79B, FKBP8, MON1A, CORO1A, ECSIT, LRRC25, PKM, CCDC124, TSTD2, RRM2, OCEL1, MYBL1, FGF1, MAFG, CHPF, RPL26, MEFV, TAF8, EIF1B, PPP1R35, FARSA, GNA15, CBX2, BCAT2, TUFM, AHCY, NECAP2, PPIL3, LSM1, ANKH, COX4I1, SSX2IP, PEX14, PSPH, ASRGL1, PPAN, TACC3, BAP1, RNF185, FAM184B, FKBP4, ACAP3, MGAT1, CNP, GPIHBP1, CRMP1, TROAP, SMARCD1, MED25, SH2D3C, TMEM203, ZBTB45, FSTL3, ARHGAP11B, ATP2A3, FASTKD3, RNF26, METTL6, CYTH2, TTC7A, FANCA, FANCG, SBK1, PYCARD, COX19, TSC22D4, PLEKHF1, THRA, TFIP11, DGUOK, PPM1F, BTRC, CCDC134, FAM24A, DFFB, MAD1L1, GALT, DNAJC11, PRAF2, SMOX, FAM53C, VPS52, VPS4A, ADISSP, NMRAL1, AIFM1, C12orf75, IDH2, RAVER2, WBP1, EAPP, CDK1, EXO1, LMNB1, NAT2, SHANK3, BLOC1S2, SNRPD3, FLAD1, CDKN2D, ERCC6L, CDC25B, WIZ, ERF, PIAS4, GPSM3, GEMIN7, TPRA1, CSTF1, DCTPP1, DTX1, KCTD13, RAMP2, BAX, SLC25A19, SNRNP35, PPP5C, CTC1, TPGS1, RBM38, NSMCE1, CARS2, KLF2, SH3BP1, HSPBP1, LRRC41, TMEM97, STMN2, CDKN1C, GPX3, PFDN6, E2F2, SLC12A9, EMC6, ITPR3, E2F8, TRIM8, SEMA7A, TOMM22, GSTT2B, PRPF3, AIMP1, HMCES, MTA2, BAG3, CENPI, FBXL2, OTUB1, ARRDC1, MPZL1, CHAF1B, BATF, PLVAP, RBCK1, HIC1, DHCR7, HROB, CDC6, RAB1B, TMEM147, BUB1B-PAK6, KIF18B, ZNF628, MAGED1, USB1, PAWR, RBM14, ESPN, GTSE1, ANAPC2, ZFYVE19, ATP6V0B, NDRG1, FGD5, KLHL25, CAMKK2, TREX1, FCRL1, SLC16A9, CRTC2, DDX23, PSENEN, APIP, GNB2, SERF1B, NCAPG, LHFPL6, CCNB1, LMBR1L, ZNF367, DOHH, RAB43, NPEPL1, TYK2, NDST1, PHPT1, TEX264, LGALS1, BST2, PPME1, PPP2R2D, YKT6, TMEM98, ZNF687, PTGER1, ACP5, RGS14, MTX1, PDXP, PAQR4, TNFSF12-TNFSF13, B9D2, PPP1R8, TK1, CDCA5, SLC75A1, TIMP3, CLUH, RNF135, NDUFA3, CEP164, NHERF1, RAE1, IMPA2

Column: kyad007_suppl_Supplementary_Table_S4.xlsx-Mouse_ILC2s-Unnamed_1
Genes (205): UNC5CL, CAPNS2, FAM171B, AQP11, MAK, CHAC2, SLAMF1, MOXD1, LONRF3, AMOT, TLR7, OLR1, CLEC12A, PLXDC2, CD200R1, CDC20B, RGS2, CXCL3, EGFL8, ALOX5, DNAI3, INPP4B, PIR, LSM5, RGCC, SLC28A2, CDH2, CSTA, UGT1A4, LILRA4, FILIP1L, SNX10, CPA3, DZIP1, IL5, BLNK, TLR5, KLRC3, EDARADD, TMEM17, TLR8, AKR1B1, CXCL1, SPATA45, SLC7A8, OR4C13, MS4A7, C15orf62, VIPR2, TNFSF18, PLSCR4, P2RY12, FGF5, OPLAH, UCP3, HCK, TNFSF11, TNFSF13, CCR2, FCER1A, OR4A47, SLC27A6, MAGEE2, TKTL1, CNTN1, NPAS2, VCAM1, CLEC4E, CCL1, SERPINB9, STAB2, CD3G, GPR155, ABCA9, IL7R, AREG, TRAT1, IL2, EPGN, ADORA2B, SEMA5A, CNKSR2, P2RY1, NYAP2, CMC4, GNAZ, NFATC4, CARD9, TIGD2, TNFSF4, IL2RA, RAMP1, NME5, PCDHA5, DAB2, ZHX2, OR8U1, FLRT2, KANTR, RAB30, CD96, MTHFS, PDE6D, CCDC107, C1orf162, SLITRK6, CFH, SIRPA, GPR34, RASL11A, KLRD1, IL12RB2, CREB3L1, LIPF, PFDN4, FLRT3, P3H2, KCNK1, CD226, FGFBP3, GAB3, CCBE1, C11orf87, LAX1, ARHGAP5, ATP6V0D2, CSF2, KLRC1, IFI44, ST8SIA6, CXCL13, SHANK2, TSPAN6, GDPD3, P2RY13, RETNLB, C5AR1, SAMD9L, ARG1, CARD6, RUNX1T1, SPA17, RNF128, PCSK1, CCL7, KLF5, NLE1, ANGPTL4, IL1RN, SERPINB1, RWDD2A, MAN1A1, SPIC, RGS18, BMP2, SERPINA1, KRT7, MDFIC, MRGPRX4, KLRB1, NMNAT1, C3AR1, SLC35G2, DACH2, AIF1, TLR2, TNFSF14, INHBA, IL23R, OR4C12, ICOSLG, KCNK13, SLC39A2, C1QC, SYN1, TEX101, GALM, NUDT6, STC2, BCL2A1, SPRY2, BACE2, IL33R, TFEC, SMPDL3B, LRIF1, ATL1, VSIG4, RAB27B, MNDA, OR2Y1, CABYR, DNAL4, NR1D1, PARD3, IGSF5, ZMAT1, HOXB7, LPCAT2, TPK1, CD3E, UPP1, IL9, STOML3, RNASE3

Column: kyad007_suppl_Supplementary_Table_S4.xlsx-Human_ILC2s-Supplemental_Table_4_ILC2_signatures_used_for_Gene_Module_Score_analysis
Genes (269): GSTP1, FADS2, SLC39A1, UBN2, BDH2, TBL1X, TXNDC16, RPL34, RBM12B, SELL, ZBTB37, GFI1, LAIR1, PTGER2, GRK5, ACYP2, RPL26, CDK2AP1, PLXNB2, SLC25A42, LAGE3, PLK3, ITGA1, RABGGTA, CAMK1, LGALS3BP, HDIP1, PDE6B, GNAQ, RCN1, CERT1, NRARP, IDH2, PDE3B, PLAAT4, ODR4, MAML3, FGF20, LUC7L3, PDCD4, SYNGR2, LIMS2, PITPNM2, ZC3HAV1L, ARL4A, GRIP1, COMT, CRBN, BACH1, IPCEF1, CXXC4, MAST4, MAPT, ZNF22, ZNF219, GABPB1, GPR174, DDX17, PXMP2, PLAC8, POFUT1, CD226, DSEL, CIBAR1, CLIC4, MARCKSL1, CTNNBL1, RPS11, DPY19L3, ACVR2B, ICOS, HLX, CEP170, TFPI, TBC1D4, ADGRL1, LIPN, HK2, SUSD1, RPL36A, GLIPR1, NABP1, SHB, SLC25A37, RAPGEF2, PYCR1, EVA1A, PKIG, IMPACT, CD8B, LIPK, EPAS1, PMAIP1, ZNF688, SLC25A23, CAT, GRB14, ADGRB2, MICU3, SCUBE1, KCNMA1, SFT2D1, SEPTIN8, PIGX, RPS15A, SAMD3, RABGAP1L, GLCCI1, HMGA1, YARS2, RAD50, TSPYL5, TNFRSF19, GZMA, BACE1, CDH1, KLRB1, CIMAP2, AKR1C3, YBX3, CXADR, SGMS1, CSTPP1, RPL23, CCDC86, DMWD, FLOT1, RPL12, PITPNC1, DGKH, PTK7, DSE, LOC105375434, GRPEL2, BACE2, CHD3, PPM1L, GAMT, MSRB2, MTFR1L, CALM3, RNF170, LRRC32, IL13, HLA-DRB1, RPL37A, CASQ1, SMAD1, SCHIP1, LYZ, HPGD, PSMA4, HTR1F, GATA3, NR3C1, TSPAN5, PLCB4, ACOX1, FBF1, EPHB6, AIF1, EIF6, TRNT1, OSBPL1A, ZNF397, TENT5A, CD2, MTHFD2L, ERCC6L, CD4, DHCR24, MAF, COCH, TESPA1, ANKRD16, MSRB3, COX6C, KIAA1549, ING4, TUSC1, RPL24, NDN, CCNI2, DESI1, STRADB, C22orf23, SQLE, CXCL16, ATP1A4, MYO1B, RPS18, CRLF2, LRRC8D, RNF214, COQ2, ACTN1, SLC25A33, AK5, PIGZ, WDR77, PLCL1, REC8, DKK1, RSRP1, SMYD2, MAP3K8, BTG3, RPS17, HACL1, PLAGL1, SPOPL, DNPH1, POLK, CHST2, DEAF1, SENP7, LRRN1, FRRS1, BASP1, EIF2D, NFKBIZ, SLC30A4, MS4A1, NF1, SOX4, RPP25, C8orf82, RAB27B, P2RX1, PLCXD1, PSD3, PKIB, PABIR3, PIK3R6, P2RY1, IL2, CENPV, TRIB2, SOSTDC1, RNASEH2B, RTL5, LANCL1, SCML4, GPR183, GEMIN8, GADD45G, GAB2, IFT22, NIPSNAP3A, CCS, HPGDS, NUDT11, KLF5, NDFIP2, IQCJ-SCHIP1, TRIM56, RPS8, KIF3A, DPH5, VIPR2, SHROOM1, NREP, PIGC, MLLT11, INPP4B, COMMD3, CCR3, MLLT3, SOWAHA

Column: kyad007_suppl_Supplementary_Table_S4.xlsx-Human_ILC2s-Unnamed_1
Genes (554): MVP, NEFM, SLC20A1, FAM153A, TJP3, CEP112, CAPN12, CCR10, RAPGEF6, TRABD, EGLN2, C2CD4D, ADGRG5, TRERF1, RARG, CRIP2, KMT2C, RBM38, SLC25A24, ARHGAP31, LAPTM4B, ALS2CL, RELT, DGKZ, PTEN, RIN1, CYFIP1, LOC101929614, KRT18, MPRIP, B3GAT2, TC2N, MAPK8IP3, VSIR, SCN1B, HIP1, BTG2, OSBPL11, CLDN7, CHD7, CALHM2, BAIAP3, ITGA9, CACNB1, GPRIN3, STARD9, ST6GAL1, HERPUD1, FKBP11, EHD1, ANXA2, MYO1D, BCAS1, ARL4C, COL4A4, RRAD, TIAM1, SETD7, KCNA3, USP43, RASA3, CAMK4, JAKMIP1, CASS4, PRDM1, MKNK1, FBXO36, RAB11FIP1, RUNX2, MAFF, CAMK2D, CKAP4, ADAM12, SPN, CAPN2, RGCC, TP53I11, EPHA1, SPINT2, IL1RAP, RADX, IGFLR1, ADRB2, ZYX, ACP6, FARP1, PI16, PLPP2, SEPTIN10, STX2, MSN, TSPAN32, PAG1, NEK6, PIAS1, TTLL7, MYH9, AGFG2, RGMB, RPS6KA1, SLCO3A1, PIM1, DNAI2, DOCK5, KIT, CSRNP1, CORO2A, CFH, TAGAP, PATJ, TMEM87B, SVIL, LMNA, ASTN2, COL5A1, FLT3LG, GABARAPL1, GALE, SPRY1, MATN2, VCPIP1, SEL1L3, PPP6R1, PTPN4, RASSF2, RASSF1, PIK3R5, HPCAL4, FAM110C, TGFBR3, NRIP1, TENT5C, FYCO1, SSH1, UBE2Q2, PLD6, DBP, SLC25A43, S100A11, EDEM1, PLCD3, C12orf75, AHNAK, LILRB3, NCOR2, LEF1, BFSP1, ADCY9, TMEM65, TRIM2, ITGB1, SFMBT1, CLASP2, PRKCH, C11orf21, FERMT2, CLDND1, UNC93B1, GPR25, TNF, LARGE2, NEFL, TCIRG1, TNIK, NCR3, EGLN3, ALDH3A2, LPAR6, TUBA4A, ELAPOR1, SEC22C, INTS6L, TGFB1, RAB11FIP5, TUBB2B, ARHGAP22, NDRG1, FOS, GABBR1, LCP1, RHBDL1, GCLM, TMT1A, LONRF3, MLC1, SCRN1, ALOX5, KCNQ1, TNFRSF18, NEDD4L, JAK1, ELOVL4, USP9Y, MB21D2, NR3C2, SH3TC1, LYPD3, RAB18, DIAPH1, TANC1, ALAS1, SPART, MAL, CDC50A, FAM241A, TMEM184B, KDSR, FHL3, ADIRF, KIFC2, TSPAN15, STK10, LIME1, RNF149, MAMLD1, AQP3, UBAC2, CYB561, IDS, GALNS, AGAP2, ABLIM1, KDF1, TGFBR3L, NR1D1, ANKRD12, TGFBR1, RRBP1, LOXL1, GLG1, ZSCAN20, MBP, ESRP1, THEM5, PREPL, ATP2B4, IL1R1, TPP2, LOC102724428, PAK3, CITED2, DST, ZNF564, GTPBP1, NMU, SNAP29, DOCK9, CARD11, RNF157, IL23R, ICAM1, LTB, MYADM, ZNF44, MMRN2, SLC17A9, HSPA2, IER5, CD9, NOS3, TRIQK, RGS18, CTC1, MSC, SFXN3, PPP1R15A, C2CD4B, EDA, ENPP1, DGKA, MMP25, PTGDS, DRC2, RRAS2, ITGB7, NPRL2, RCAN3, TLE1, VWA7, PDLIM7, ZNF740, DLL1, ATG9B, BACH2, CDC42BPB, NEDD9, TSPAN18, TOM1, CD44, RCBTB2, PPARD, BBX, CREBL2, PRR5-ARHGAP8, TARS3, COL4A3, DLG5, CTSA, TRAF1, STXBP1, HDAC11, RHOC, SELPLG, CR1, TMEM123, ADORA2A, PBX4, CDR2, CCR6, TUBG2, MAPKAPK3, AFF3, MPZL2, ABHD15, ACE, PIK3CD, MXRA7, NACAD, JADE1, MYO9B, STON1, MYO9A, ADAM8, FBXL16, USP46, LGALS1, LY9, ANKRD42, TDP2, CDK5R1, SLK, SNTA1, HK1, RIOX1, APOBR, DMTN, PDE8A, UBC, GAS7, TCF7, KIF5C, PRF1, NTN4, PNP, DNAJC6, MYO6, ELK3, BCL2, PPP2R2B, OPTN, SLC3A2, GPR65, ARHGAP10, CASK, BICDL2, GPR107, ARHGAP21, MPP7, PLXND1, CAP1, LDLRAP1, CORO7-PAM16, SLC49A3, MPZL3, TNFRSF4, DISC1, ABCB1, CDC50B, F11R, FLNA, CDC42EP3, B3GNT2, WDFY2, JAML, NIPAL2, ANKHD1, SOWAHC, TARP, PHLDA2, VIM, TRAPPC8, LAPTM5, ADCY3, EZR, TMEM71, SLC26A11, SLC2A14, EPHA4, CTSW, OSM, DUSP2, LRRC8C, SPSB1, ERMP1, AEN, IL4I1, LRRFIP1, IGF2R, CD247, ARHGEF11, HABP4, AFDN, IER2, SLC1A5, SH3BGRL3, CERK, SLC7A5, EEIG1, CD82, SCPEP1, NLRC5, RECQL, CC2D1A, SEC23A, LST1, STX1A, LTK, RAET1E, CBR3, TGFB1I1, HOPX, CSF2, MGAT1, NSG1, CORO7, TTYH2, PLK2, REEP5, BSPRY, ELFN1, CARD9, EDN3, PLP2, RORC, COLQ, CDKN1A, MCOLN3, CLU, MCC, GLRX, JUNB, TNFSF8, GDPD5, F2R, PHLDA1, PLXNC1, ITGB2, SYNE1, GRB10, ITGA6, GPR68, SLFN12L, PREX1, CLIC5, SGCB, MYRF, SPTAN1, NTRK2, OTULINL, SYNRG, GREM2, NOTCH2NLC, GPR146, PRR5, PKM, S100A4, TOX, TMEM109, S100A10, AGPAT2, ATP2B1, SAMD12, NAIF1, CYTH4, HPCAL1, RASGEF1A, EZH1, ZHX3, SH2D3A, CYP24A1, ZFP36, SMAP1, FUT7, ST6GALNAC2, SLA, CMTM6, CCR7, E2F2, CASP8AP2, MYO1F, CLNK, ENTREP1, RGS16, LGALS3, UBXN10, L1CAM, SLAMF6, PIK3CB, SUN2, THBS1, SETBP1, OVOL1, ACSF3, SPOCK2, PDE4A, TLN1, PRKCD, RFPL2, HMOX2, NR4A3, PLEC, ANXA5, PLTP, PACSIN2, FGFR1, ACTN4, GALC, CXXC5, GAB1, MATK, MAN1C1, PCNX2, OGFRL1, STAB1, TUBB2A, GARRE1, CFAP298-TCP10L, SIK1, ELL, GPAT3, ID3, DOCK10, PDE4B, SYNE2, PTGDR, MFHAS1, PERP, YWHAH, ESYT1, H3C1, ARHGAP25, CNTNAP1, WNT9A, STN1, TMIGD2, ANKRD27, EHD4, CYB5R1, PSTPIP1, ZW10, FNBP1, MREG, HCST, AKAP13

Column: kyad007_suppl_Supplementary_Table_S6.xlsx-Lung_NK_cell_clusters-Unnamed_6
Genes (759): HELLS, ATP5IF1, EMP3, RPL21, C12orf75, CCT6A, ANP32B, PRDX2, ATP5PF, ATP5MK, H2AZ1, TMSB4X, LSM4, SMC4, GZMH, SEM1, PTMA, LSM2, PSMA4, SRSF7, CST7, RPL27A, RPS20, RPS27L, IL2RG, MT-CYB, MRPL20, MRPL52, RPL3, CREM, PPP4R3A, PYHIN1, ITGB1, RPS18, ISG20, UBE2L3, COX7B, SMC1A, MACROH2A1, FCER1G, EEF1D, HMGB2, RPS23, RPL4, RPS25, CCNA2, RBPJ, RHOA, CD3D, DDT, MT-ND2, DUSP4, YWHAB, HNRNPA0, MRPL22, PPP1CB, RUNX3, PPIA, SELENOH, S100A10, ATP5F1D, CHD4, PSMB4, CCT3, PSMD7, SUMO2, TNFSF10, CLIC1, IL2RB, RPLP0, ZNF331, EZR, TALDO1, APOE, DNMT1, ATP5PD, LCP1, TXN, ANAPC11, ZWINT, HLA-DQA1, CKS1B, EIF1AX, HLA-B, TMEM50A, DCK, NDUFB3, HLA-DPB1, BUB3, RPS14, CNOT9, MIF, TYMS, NDUFB8, SF3B6, GIMAP4, CBX3, SEC11A, H4C3, CARHSP1, SH2D1A, LDHA, GZMA, H1-2, UCP2, RPL34, RPL18A, NUCLEOLIN, KTN1, CCT2, SRP9, RSL1D1, SF3B5, KLF6, ZEB2, TIMM10, PLAAT4, FTH1, CFDP1, JUND, TK1, RPS6, SLBP, COX8A, HSP90AA1, HLA-DMA, VDAC1, AP1S2, HMGB1, KRT86, RPL9, RPS27A, BIRC5, H2AZ2, RPS17, DNAJC15, SUPT16H, ANP32A, CD74, ARHGDIA, MYL6, FAM177A1, ADRM1, LMAN1, SNRPD1, NFKBIA, OST4, ELOC, RPL36A, DUT, EEF1B2, TAGLN2, RRM2, FOSB, H1-10, PSMA2, PGK1, EIF3I, RECQL, S100A4, MRPS15, ATP5PB, NDUFAF3, HNRNPA2B1, FTL, SELENOK, PPIG, PSMC3, FRG1, RNASEH2C, SERBP1, FABP5, RPL36, FOXP1, YWHAQ, ATP5F1C, SNRPE, COTL1, NDUFV2, C1QBP, UQCRQ, MIS18BP1, EIF2S2, CCL3, CIAO2B, TSTD1, XRCC5, PSMA6, SRSF6, SET, UBE2A, RPL41, UQCRB, POMP, RPL14, RPS5, NUTF2, RAB8A, ARPC1B, ALOX5AP, CMTM6, IDH2, DBI, SNRPF, JUNB, ALDOA, MZT2B, H1-3, PPP1CC, RWDD1, NDUFA2, HNRNPA3, TNFRSF18, MT1X, CD63, NDUFS6, G3BP1, COX6B1, EIF3E, CD69, SEPTIN6, ACP1, ATP5F1B, NDUFB10, PABPC1, SLC25A5, CSF2, B4GALT1, RNF213, CCL4, PRELID1, ALYREF, MZT1, EIF3H, CYBA, MT-CO3, BRK1, RPL23, UBL5, COX7A2, GTSE1, CCL4L2, ZFP36L2, UBE2I, EIF5A, RPL26, EFHD2, XCL2, SLC25A6, MT-ND4L, RPS12, RPL11, CCDC28B, CAPG, SLA, BZW1, TMEM160, CORO1A, RAN, CD99, S100A11, PSME2, XCL1, RNPS1, BST2, TAF11, SSB, PPP3CA, SUMO3, CCND2, RTRAF, RPL35, PHF19, COX6C, NONO, RPL38, RBM17, WDR76, MRPL51, DCTN3, MZT2A, MT-ATP6, IL32, GDI2, TOMM7, PSMB9, GZMB, NDUFS3, EBP, NASP, RPL22, NDUFA6, RPS4X, PTP4A2, C12orf57, LIMD2, PSMB8, RPL22L1, ZNF302, DAD1, GTF2A2, BAZ1B, SNRNP27, PPP4C, LTB, TYROBP, TUBB4B, GMNN, RPS27, ANXA1, NHP2, MAD2L1, HLA-DRA, RPS15A, NDUFB1, PCNA, DTYMK, PSMC1, NDUFC2, RPL37, RPS3A, PCMT1, PCBP2, PDIA6, CENPW, SYTL3, LSM5, DEK, CEBPB, MRPS6, TUBA1B, TIMP1, SQLE, ANKRD28, ZFP36L1, RPL7A, EZH2, TUBB, POLR2L, TMEM258, VIM, RPSA, JUN, RPS13, CLSPN, GTF3C6, SSBP1, FXYD5, NUSAP1, ASPM, RPS16, TMPO, LMNA, AURKAIP1, MCUB, UBA52, JPT1, HNRNPAB, HADHA, MTDH, MAPRE1, BIRC3, RPL13, RPS21, AP2S1, KLRD1, UBB, CDCA7, SS18L2, KRT10, SNU13, LGALS1, RGS16, HMGN2, USP1, LDLRAD4, PGAM1, GNLY, CEP55, LSM3, MT-ND1, RAB11A, CD247, ARL6IP6, TIMM8B, RPL13A, NBEAL1, FOS, COX6A1, ZFP36, NDUFC1, MTHFD2, CBX5, SRI, GNAS, NCOR2, DDX39A, RPL23A, ANXA5, UFD1, YEATS4, PRPF40A, TBCA, PARK7, TUFM, HLA-DRB1, PPP1R15A, TRA2B, ATP5MC3, PTTG1, ELOVL5, ATP5MJ, SUZ12, TSPO, HLA-C, LDHB, IK, NDUFB9, RPL19, XRCC6, RAC2, LSP1, CCNI, TPI1, PPDPF, HSPE1, CSNK2B, COX5A, CSDE1, HINT1, SF3B2, KLRC1, YBX1, RPS19, CALM2, KLRB1, NUDT1, NFE2L2, YWHAH, MT2A, ATP5PO, ACTR2, VDAC2, ENO1, VPS29, IFITM2, PIK3R1, CALM3, FKBP1A, RPL37A, PSMB3, SAT1, ATP1B3, RPL35A, FNBP1, RPS29, STK17A, RACK1, RPL15, CLTA, TXNDC17, MRPS16, HSBP1, ATP5MG, RPLP1, ARPC5, CCDC85B, ACTR3, NSA2, PRKDC, HNRNPC, PCM1, OSTC, CKLF, RAD21, GOLIM4, RANBP1, SLC25A3, CRIP1, PRF1, SRP14, HNRNPA1, ACTG1, ZNF706, BANF1, STK17B, RAC1, TPT1, SEC62, ARL6IP5, UQCC2, RBX1, RPS10, B3GNT7, SAMSN1, CKS2, KHDRBS1, PDCD5, PSMA1, SRSF10, KIF20B, RPL29, TNFRSF4, RPS8, GNG5, UQCRH, SRSF3, RPS24, BLOC1S1, NDUFS7, ATP5F1A, RPS26, RPL32, TRIM13, PNRC2, SETD5, MYADM, RAP1B, ZNRD2, IQGAP2, COXFA4, HSD17B10, RPS3, RPS7, MDH1, IFNG, TPM4, SNRPB, TPM3, ANP32E, ST13, FAU, RPL12, KPNB1, ARPC5L, PRMT9, PFDN2, RPS15, PKM, WDR1, NKG7, DNAJB6, SUB1, RNASEH2B, CMC1, CD47, RPL10, MT-ND5, CENPF, RPL7, TOP2A, ROMO1, BTG1, CISD2, YPEL5, COPS9, UBE2N, NAA38, TMSB10, CACYBP, UBC, RBBP7, TMEM14B, MRPS34, LEPROTL1, FGFBP2, CCL3L1, DDX5, IFT25, DNAJC9, DUSP1, RPS9, C1orf56, PSMA7, PIN4, HNRNPK, POLR2J, ITM2A, RGS1, PSMB1, RFC1, ATP5F1E, PARP1, ARPC2, CD96, NDUFAB1, PTPRC, REL, YWHAE, CDC42SE1, PLP2, RPL39, SPRY1, RBM8A, MT-ND4, ATP5MF, GPR65, HNRNPM, HNRNPR, TMEM167A, PSIP1, PTGES3, RPL18, TMBIM6, CEMIP2, ATAD2, H2AC20, MAP3K8, CRTAM, NOP53, HLA-E, RAD23A, SIVA1, CYB5B, RBM5, IFITM1, UBXN4, RSL24D1, BTF3, TFDP1, EIF3K, FNTA, SNF8, RASGEF1B, PPP2R5C, SOD1, SNRPD2, RPS2, NPM1, CDK1, HLA-DPA1, CTCF, PFDN5, GADD45GIP1, HMGN1, MYL12B, DDX24, UBE2S, HNRNPD, GPX4, HSPD1, ATP5MC1, RPL5, FDPS, CTSW, VBP1, PA2G4, SEPTIN11, SMC2, SEC61G, MTPN, PSMB6, EIF3G, SELENOS, HIRIP3, PLAC8, GSTO1, SLC20A1, COX17, ARL6IP1, RGCC, ATP5MC2, DYNLL1, GAPDH, XPO1, CENPK, RPS11, B2M, SFPQ, LSM6, GSTP1, NOP56, HNRNPF, NDUFB11, GMFB, CTNNB1, TPRKB, MKI67, EIF3J, SNRPD3, COX7C, SNRPG, ITGB1BP1, SERPINB1, RPL27, PCLAF, NOL7, RPL8, RPL31, PDCD10, CENPX, PPM1G, VMP1, NDUFB4, SMARCA5, LBR, VDAC3, STMN1, NR4A2, RPA3, RALY, H1-4, PRC1, PRDX1, DUSP2, PSMB10, HNRNPU, ANXA2, SRSF2, RPS28, CHMP2A, AREG, ATF4, CHCHD2, POLE3, RHEB, MICOS10, RPL28, EEF1A1, H3-3A, RAB11FIP1, CCDC167, ERH, PSMB7, RPL24, CD44, MT-ND3, SLIRP, ARHGDIB, HSP90AB1, NAP1L1, CD2, PSMA3, ID2, RPL6, HSPA8, BSG, RPL17, SRSF9, RPL10A, CXCR4, RPLP2, SMC3, CD52, ACTB, NUCKS1, PFN1, SMS, LTC4S, UBE2C, MPC2, PPP1CA, PSMB2, CFL1, ENSA, SDCBP, RPL30, COX4I1, MAGOHB

Column: kyad007_suppl_Supplementary_Table_S7.xlsx-Core_NK_cell_subsets-Supplemental_Table_7_NK_cell_signatures_used_for_Gene_Module_Score_analysis
Genes (377): PELI2, FGFR1, KIR2DL1, ETV5, C8G, RGS9, ZFYVE28, HTT, RPL39L, AKR1C3, FBLN2, TBC1D30, SLC15A4, ASCL2, GZMA, MYOM2, GLI3, FAM53B, GIPR, CERCAM, CHI3L2, LINGO2, RBPMS2, ANKRD9, NMUR1, HS6ST1, ESR2, SLC38A12, ERFE, HOXB4, PTGDS, LRRN1, GSAP, TSHZ3, ARL4C, PROCR, PCSK5, SLCO3A1, PGC, CCNB3, LYAR, SLAMF7, HEATR9, MROH8, MLLT11, TENM1, CREM, IGFBP7, MARCKSL1, ABI3, GZMM, FAM78A, C19orf84, ADRB2, RASA3, ADGRG1, GIMAP4, TRIM17, CMKLR1, ICAM2, PTPN12, SH3BP5, EFHD2, ARHGAP8, ADGRB2, GNGT2, PRR5L, C1orf21, IGF2R, IL12RB1, CACNA2D2, NCKAP1, LPCAT1, PALLD, COL13A1, KIFC3, RHOBTB3, GNG2, SYNE1, PRSS23, SEMA4C, GNAL, PCGF6, NQO1, CAPN5, HDDC2, OSBPL5, ZBTB44, LANCL3, PLAAT4, CXCR2, ARAP3, CLIC3, B3GAT1, GRAP2, KIR2DL3, DENND2B, RAMP1, TIMD4, FCGR3A, FSIP1, NPC1, MC1R, PDZD4, BNC2, KRT2, APOL6, S1PR1, CDHR3, LGALS9B, PTPRJ, ARHGAP42, SIGLEC7, KRT72, SPIRE2, PGF, PDE4D, MLC1, TRPV3, GZMH, SORL1, FBXO6, FCRL3, TFEB, CYBRD1, HS3ST3B1, CARNS1, TTC38, PIF1, ARVCF, KIR3DL1, FRMD6, EBF4, TIPE2, PCBP4, CAPN2, GPA33, PHLDB2, SOX13, ORM2, CCDC28B, SORBS2, LMNB1, UAP1, KIF19, FCGR2B, PXN, DLEC1, AJM1, SORCS2, XKR8, SLC16A6, ST8SIA6, MTSS1, ITGB2, SYT11, SPON2, LIPC, ACOT4, LAIR2, PTPRR, CASZ1, ERBB2, DNAAF11, PYHIN1, GAREM2, CEP78, CISH, ARPC4-TTLL3, VLDLR, BPGM, GZMB, SMKR1, FGFBP2, LPAR5, PCDHGB6, PDE2A, CTIF, ABTB3, HMOX1, LYPD3, MYRF, ADGRG5, KIR3DL2, TKTL1, SELPLG, NBPF3, FLNA, TMOD1, FAT4, DBNDD2, NKG7, EFNA1, IRF6, PLEKHA4, ST3GAL4, PRF1, TBXAS1, DOK2, INPP5A, KRT73, RAB38, UBE2F, HDX, SETBP1, RAI14, CTBP2, BSPRY, HIVEP3, TTYH2, S1PR5, TMCC3, DRC2, LAIR1, RASSF4, PPM1L, HAVCR2, FAM169A, ITGAM, ZBP1, TTC16, TBX21, WDCP, CASTOR2, B3GLCT, MAPK7, NGFR, PLOD1, LAYN, JAZF1, NINL, DRAXIN, PAK6, PPIL2, PSAT1, P2RY8, PLAC8, TGFBR3, SYNE2, SCD5, PHYHD1, ROPN1L, NXT2, CCL18, SCIMP, H4C6, GOLGA7B, EBP, PODN, PLAAT2, IFNG, SPRN, RDH10, CHST10, CCL4L2, SYNGR1, FHAD1, TNFRSF1B, RPS6KL1, THEMIS2, AXIN1, TREML2, DSTN, TFR2, TLR3, SGSM1, LRRC43, OPHN1, FCGR3B, SSX2IP, SLC1A7, PCDH1, PTCH1, PI3, FGL2, NUAK1, DDR2, GOLM1, MGAM2, KLRG1, NUDT11, SSBP3, FHL3, SYNJ2, BOK, HOXB3, LFNG, GNPTAB, PDZD11, GK5, NTNG2, CHST2, LIM2, SLC6A4, ZEB2, GUCY1B1, SLC25A4, PLEKHG3, PCDHGA10, F2R, CST7, TMEM171, LILRB1, PRSS57, MUC12, CARMIL3, DTHD1, ADAMTS14, EFCC1, COLGALT2, IFIT1, CD247, CXCR1, MMP23B, ADGRL1, C12orf75, LGR6, DGKK, ZCCHC17, ADAM15, VCL, NDFIP2, RAP1GAP2, HAVCR1, ZFTA, HES6, ABHD17A, TFDP2, PDGFRB, SPHK1, SH2D2A, HOPX, MGAM, UNC119, PAFAH2, UCP3, CAPN15, CX3CR1, AGAP1, FEZ1, ENC1, SLCO4C1, NCS1, SULT1B1, SPTBN5, AK5, PARP15, PTPRB, CELSR2, AFAP1, SLC25A20, TUBB4A, FAM110C, GPR141, GRK5, SMYD4, ATP9A, SHB, FCRL6, SIGLEC9, GOLGA8O, ATP11A, DAB2, ADAP1, CD244, NCR3, BMERB1, KCTD10, PLEK, RGS12, ANXA4, TM6SF1, RAP2B, NME8, DUSP14, SBK1, SLC2A8

Column: kyad007_suppl_Supplementary_Table_S7.xlsx-Core_NK_cell_subsets-Unnamed_1
Genes (697): FAM135A, TOB1, CDHR1, ANXA5, CD52, NLN, NUSAP1, ZFYVE9, POU2AF1, MYO15A, RUNX2, TBC1D8, KCNN4, GPR34, ATP1B1, HNRNPLL, MCAM, DOCK7, ITSN1, BEX5, CARD10, CCDC141, FAM241A, CTHRC1, SPINT2, SIK1, TLR4, SESTD1, HAPLN3, CYP4F22, VIM, SCN1B, TGM2, THEMIS, PLEKHH2, GNAI1, IL33R, CD28, PLEKHG1, SLCO2A1, TRIM47, RHPN1, ENTPD1, TTC8, TMEM200A, HLA-DQB1, LRMDA, IGF2BP2, GPR68, NT5DC3, CERS6, MSLN, IL6R, ZC3H12B, TRIB1, LRRK1, QTRT1, FUT8, GPR157, SV2A, MAML3, TNFRSF10A, GAS6, SWAP70, NEK10, GRAMD1B, BANK1, SPRY2, MYRIP, MEST, RRAGD, LRRC63, EPS8L3, ALDH3B1, DTX1, NR3C2, TNK1, ALCAM, HABP4, MYC, MCF2L2, B3GALNT1, CD5, SLITRK5, PGGHG, AFF3, EPHB3, TCEAL4, PRSS21, TPCN1, CD3E, RIN1, INHBA, B3GNT8, TYMP, TOX2, GPM6B, LEF1, SOCS1, CIITA, CRTAM, ABCD2, MORC1, CD33, STK33, C2CD2, TIE1, LYZ, PDLIM4, ARSJ, SIRPG, EEPD1, CLU, COL9A2, CCL20, TC2N, JAG1, TPBG, PEG10, LTBR, PFKFB3, BMP2, GNB4, TNFRSF19, PRAM1, MAPK12, DSE, SLC9A7, CDO1, IGLL5, TTN, INSR, RLN1, EPGN, NT5DC2, SYDE2, DOK3, ARMC9, SH3BP4, STRBP, TBC1D9, MSC, ITM2C, PFN2, PLP2, SNCA, DIPK1C, PNPLA7, CD82, AQP3, COL16A1, HMGB3, SLC17A9, CORO2A, SEC14L6, NUDT16, GSTM3, RMI2, SCMH1, ZNF471, PDCD1, CXCR3, UNC93B1, HLA-DRB5, EPHX2, SLAMF1, CCR5, CDC20, TTLL10, MPZL2, TRPS1, RBM11, LMO2, KIF11, COL24A1, LRP5, PRDM16, PLCL1, KIF5C, SPRY1, SLC29A2, MAP7, EREG, ID3, MGAT3, KLHL6, MPV17L, IL6ST, SORBS3, GZMK, TRAT1, LZTS1, TMIGD3, PTPRD, SHD, PCNX2, DNAH14, TMEM14C, ACACB, HRH2, IL4I1, NOD2, LDLRAD3, AIF1, IL1R1, ZNRF1, CCR8, RNASE1, PARVB, RBM47, RNF207, ZC2HC1A, TNFSF4, IGSF9B, TRABD2A, AMPD3, KIAA1217, KCNK5, HK3, CXCL2, ZNF215, PRKAR2B, EMP1, EPHA1, RNF144B, EPS8L2, AIG1, S100A9, CCR2, PAQR6, EPAS1, ZBTB32, KRT18, B4GALNT1, IRAK3, RPS6KA2, NBL1, TIAM1, FCRL5, RAPGEF5, CFAP70, XCL2, KIF16B, RBMS3, HHEX, CD27, PDCD4, TIMP2, SDK2, DAPP1, THEM5, PACSIN1, SNAP91, CDKN1A, VCAM1, PPP1R9A, ANO9, STAB1, CDK14, CYP26C1, PAPLN, ADAMTS17, CLDND1, GLIS3, KLRC2, SH2D3A, THBS1, EXD2, ZNF165, HELLS, RELL1, MMP25, COTL1, HSD17B8, ZBTB18, TP53I11, C4A, STARD10, HIP1, PDE4B, LSR, ITPRIPL2, SORT1, PTPN13, CHKA, ZBTB46, NFIX, FNBP1L, DUSP4, TNS3, WDR72, TCF4, WDR86, RORC, SERPINA1, S100A13, SUPT3H, CRYBG3, KIF23, HID1, GPD1L, ADGRG3, TMOD2, SIGLEC14, SEMA4A, NBEA, NREP, CMTM7, APOBEC3B, ARHGEF40, RAB15, TNFSF11, EPPK1, GAS2L1, MPZL3, HLA-DQA1, LTK, CD200R1, SGMS2, CD3D, STARD9, CNR2, LIF, SPATS2L, GCSAM, USP6NL, CSF2RA, HLA-DMB, MEGF6, LST1, DPY19L2, IL23A, MS4A6A, RASSF8, IMMP2L, MCC, PAWR, RETREG1, DZIP3, CCR7, FGD4, MBOAT2, GNA15, HHAT, SAP30, WHRN, NPDC1, CD8B, BIRC3, SYPL1, RGCC, CAPG, IL18, CYBB, TLR2, FLNB, MZB1, KIAA1671, DMKN, RGS18, LHFPL6, DENND5A, GEM, MTM1, CDCP1, MYO7A, CFH, MMRN1, GPR171, SGK1, FAM167A, DERL3, ID1, SORCS1, KCNQ1, OXNAD1, MVB12B, SELL, ANK3, MAML2, RGS1, CXCL1, TNFSF13B, CCDC88A, IL9R, ADCY3, COL4A3, ADAM19, CACNB1, HLA-DMA, MAL2, NCF1, IL13RA1, TACC3, ZNG1A, SLC16A10, BEND5, MACC1, NELL2, TNR, SPIN3, ME1, GRAMD1A, COL4A4, BCL11A, SRGAP3, SLC41A2, MICU3, COBLL1, PNMT, BTBD19, SUSD3, P2RX1, PRCD, CABLES1, GNAQ, TAF4B, CLIC4, KLRC4-KLRK1, FXYD2, LPAR3, IL7R, SOX4, USP44, PLEKHA7, ZFHX3, SPINT1, DPP4, TAF9B, ZEB1, LPAR1, HLA-DRB1, NECTIN2, RCAN3, MNDA, IFNGR2, CDCA7, UBASH3A, PERP, CEP112, DISC1, P2RY13, SSBP2, PLXNB2, TTC24, SNN, ABCC1, PDE9A, DBNDD1, CKMT2, RETN, DKK3, NRP1, PGBD1, CD40LG, AGPAT5, KLRC4, ENPP1, E2F2, HOXA5, CYGB, CAMK4, KANK1, VSTM2L, PRELID2, CRIP2, MMP17, C3orf52, CENPU, TEC, ZNF667, CPNE7, PRKAR1B, CCR1, ITGA1, CD101, YWHAH, JAML, HECTD2, HOXA9, MCOLN2, IL2RA, BEX3, ZNF521, TANC1, HDAC9, DPPA4, NDRG4, P2RY10, NFE2L3, ARHGAP24, IL1R2, IL23R, LMO7, LZTS2, HVCN1, TNFRSF11A, TMEM38A, JUP, CTTNBP2NL, SPTSSB, EPHB6, CRACDL, SCARB1, HTRA1, CDYL2, BLK, CD84, MCF2L, KDSR, GPR82, AHR, SELENOM, ALOX15B, MYO1B, NECTIN3, CSF1, FLT3, REPS2, PENK, KLRC3, HOXA10, APP, PIK3R6, CLIC5, CLNK, THNSL1, LAG3, DGKH, RNASE2, PCDH9, HOOK1, GAPDHS, CASP6, FAR2, TCF7, SLC5A2, KLHL23, GRK3, WDFY4, CRACR2B, TPRG1, INPP4B, FHL1, CEP68, RAB32, DACH1, DAB2IP, CA2, PLEKHN1, JAKMIP1, FBXL16, EPCAM, PTP4A3, MREG, PRAG1, CARMIL1, PPFIBP1, TP53INP1, BCO2, URB1, LRP1, SIPA1L2, UGGT2, EVC2, TK1, CSF2RB, JCHAIN, MDFIC, MAN1C1, GREM2, XCL1, CYFIP1, PTMS, ZNF382, FAAH2, CEACAM4, C2CD4D, MBOAT1, TSTD3P, DST, FXYD7, CTSH, FLT4, P2RY14, PPP1R14B, KIT, SLC29A1, TNFRSF21, ATP7B, CD180, NCF4, SMIM24, IGFBP4, LRRC75B, PLXNC1, HDAC11, IFI44L, RASGRP4, LPCAT2, ABO, VAV2, F12, DUSP16, ADM, CCSER1, PATJ, KYNU, CASK, KLRC1, MSRB3, USP53, RASD1, CD44, ABCA1, MATN2, PFKFB2, SPECC1, LMNA, MTCL1, ABCB5, LTB, ZNF497, STAC, TNFSF8, SPINK2, MYEF2, GRHL1, GPR183, AXIN2, GPR55, ADGRD1, CD3G, P3H3, ST6GALNAC3, EEIG1, MCM4, FBLN5, ZMAT4, LNX1, SLC4A3, HEMGN, NRM, GAPT, NAV2, SOCS3, SCML1, GAB1, SMOX, ITGAD, CXCR6, SETD7, SDC4, CD2, IL5RA, DNMT3B, STYK1, TSPAN18, HLA-DRA, RAB3GAP1, YBX3, MID1IP1, CHPT1, SAMD4A, SLC4A10, PXYLP1, SMARCD3, KCNK17, SIRPB1, CENPF, AGAP3, KLHL13, FAM117B, SERHL2, PHLDB1, MGLL, NR4A1, LRRK2, KCTD12, TRIQK, SLC8A1, ASPH, PDE8B, SIT1, AFAP1L1, LDLRAD4, UBASH3B, SGCB, SULT1A1, INPP1, SESN1, SYCP3, FAT3, SNX30, ST6GALNAC2, CREG1, SAMD12
